Paper: PMC12818233
Source: Rummagene, which extracts columns of genes from supplementary tables. Genes are given as human symbols even where the study used another organism, and not in the table's order.

Column: main.nxml-Table_2-M1_M2
Genes (22): CD3G, NKG7, CXCL13, CCL5, CXCL10, GZMA, GZMB, CXCR6, TBX21, IRF1, CCR5, CD3D, CHGB, CHGA, CXCL9, SCG3, GZMK, IL2RB, CCL19, CD8A, CXCL11, CD3E

Column: mmc1.xlsx-Table_S1-Table_S1_Transcriptional_analysis_of_M1-like_and_M2-like_TAMs_polarization-related_DEGs_in_thirty-one_TCGA_solid_cancer-types
Genes (135): TFF3, SLC14A2, CHGB, KCNQ2, SP140, CACNA1G, ANKRD1, SH2D1A, KCNK3, UBD, COL11A1, BATF2, KCNK2, CD3G, CLDN19, CD96, INHA, RUNDC3A, IGF2, ZBP1, MUC2, NTRK2, SLITRK6, PRF1, CD3E, IDO1, CD177, WIF1, TPH1, COL2A1, CXCL9, SEZ6L, TMEM59L, ECEL1, KCNH6, SIRPG, CXCL10, CHGA, PYHIN1, BMP5, FASLG, GZMK, STMN2, GBP5, SLAMF7, HBA2, FABP4, STK32B, ZNF683, FCRL3, PTCHD1, NPC1L1, PRSS2, SLAMF1, SCG3, CRLF1, PPBP, LY6H, SLAMF6, UBASH3A, MS4A1, MUC6, CCL19, LAG3, CXCL11, GZMB, SIT1, NDNF, SIX2, CCR5, SLC13A5, SOSTDC1, STXBP5L, FCGBP, AIM2, NOTUM, CLSTN2, C2CD4C, INSYN1, NEFL, WNT11, CRTAM, ACAN, PCSK1, HP, ARHGAP36, OR2I1, PTPRN, EEF1A2, NCOR2, CXCL13, CD8A, IL21R, TTR, CHRNB2, PAPPA2, CXCR3, IL13RA2, STAT1, SPP1, IRF1, CCL5, CD2, CXCR6, HHIPL2, DHRS2, CTXND1, PEBP4, TBX21, GBP4, NKG7, SLA2, RUFY4, CD3D, CACNA2D2, GZMA, GDF10, CTNNA2, LYVE1, IKZF3, F13A1, SLC16A12, KLHDC7B, ETV7, NSG2, GBP1, GZMH, TAP1, GAL, ALOX15B, UPK3B, VGF, CYTL1, TIGIT, IL2RB

Column: mmc1.xlsx-Table_S3-Unnamed_1
Genes (62): GZMB, GBP5, CD3G, SLAMF6, KCNK3, CCR5, CHGB, GBP1, CD8A, CD3D, KCNQ2, GZMA, STAT1, WIF1, HBA2, GZMH, FASLG, SLA2, VGF, GZMK, SLAMF1, IL2RB, SH2D1A, CXCL9, TBX21, GALNT12, CXCR3, NOTUM, CD96, KCNH6, PRF1, KCNK2, FCGBP, CXCL11, CD3E, COL11A1, CXCL10, TTR, IL21R, IKZF3, CXCL13, CACNA2D2, HP, IRF1, CCL19, SLAMF7, PAPPA2, SCG3, MUC6, NKG7, LAG3, CCL5, TFF3, CACNA1G, TIGIT, CHGA, WNT11, CXCR6, COL2A1, IGF2, CD2, IDO1

Column: mmc1.xlsx-Table_S6-Table_S5_Prediction_of_potential_compounds_using_pharmaco-proteomic_data_obtained_from_Drugbank_and_DGIdb
Genes (13): KCNK3, CHRNB2, NTRK2, CACNA2D2, KCNH6, TPH1, IGF2, NPC1L1, KCNQ2, CACNA1G, KCNK2, HBA2, IL2RB
